Gene lists read by software from the paper's tables and supplementary files (Rummagene). Names were converted to human gene symbols, whatever the organism studied; row order is not kept.

Genes (28): B2M, BACH2, BTLA, CCL16, CCL17, CCL5, CD1A, CD2, CD4, CD40, CD83, CD8A, CLEC4C, CMA1, CXCL10, DDX4, EVI2B, GPR146, HLA-E, IDO1, IFNG, IL12RB2, ITM2C, KLRC1, PDCD1, PMCH, PRF1, VSIR
Column: 12920_2022_1194_MOESM3_ESM.xls-Sheet1-Unnamed_1
Caption: analysis (ssGSEA) was conducted by "gsva" R software package to calculate the activity of 1**3**  Additional file 3: Table S2. The annotated gene set file used in ssGSEA

Genes (26): BANK1, CCL22, CD19, CD1E, CD226, CD274, CD38, CD58, CD68, CXCL13, CXCR3, GZMA, HLA-A, HSD17B11, IFIT1, KLRF1, LAG3, LAIR2, LAMP3, MS4A2, PLAT, SELP, TBX21, TMPRSS6, TPO, VSIR
Column: 12920_2022_1194_MOESM3_ESM.xls-Sheet1-Unnamed_2
Caption: analysis (ssGSEA) was conducted by "gsva" R software package to calculate the activity of 1**3**  Additional file 3: Table S2. The annotated gene set file used in ssGSEA

Genes (23): AHR, BLK, CCL1, CCND1, CD160, CD209, CD27, CD70, CD8B, CLEC5A, CTLA4, CTSC, CXCR5, GZMB, HLA-C, IFIT2, KDM6B, LGALS9, SMAD2, TAP1, TGFBR2, THEMIS2, TPSAB1
Column: 12920_2022_1194_MOESM3_ESM.xls-Sheet1-Unnamed_3
Caption: analysis (ssGSEA) was conducted by "gsva" R software package to calculate the activity of 1**3**  Additional file 3: Table S2. The annotated gene set file used in ssGSEA

Genes (18): BTLA, CCL13, CD244, CD28, CXCL10, CXCL2, CXCR6, CYBB, GLYR1, ICOSLG, IFIT3, IL3RA, LAPTM4B, LGMN, MEGF9, PDCD1LG2, STAT4, TNFRSF9
Column: 12920_2022_1194_MOESM3_ESM.xls-Sheet1-Unnamed_4
Caption: analysis (ssGSEA) was conducted by "gsva" R software package to calculate the activity of 1**3**  Additional file 3: Table S2. The annotated gene set file used in ssGSEA

Genes (16): CCL14, CD274, CD38, CD40LG, CD79A, CXCL13, FUCA1, GATA3, HLA-DQB1, ICOS, IRF7, MNDA, NECTIN3, PLAUR, SLAMF1, TFRC
Column: 12920_2022_1194_MOESM3_ESM.xls-Sheet1-Unnamed_5
Caption: analysis (ssGSEA) was conducted by "gsva" R software package to calculate the activity of 1**3**  Additional file 3: Table S2. The annotated gene set file used in ssGSEA

Genes (17): AIM2, CD79B, CD80, CTLA4, CXCL9, F5, GPNMB, HLA-DQB2, ICOS, IL12RB2, IL26, IRF8, ISG20, NLRP12, RNF145, TGFBR3, TNFSF14
Column: 12920_2022_1194_MOESM3_ESM.xls-Sheet1-Unnamed_6
Caption: analysis (ssGSEA) was conducted by "gsva" R software package to calculate the activity of 1**3**  Additional file 3: Table S2. The annotated gene set file used in ssGSEA

Genes (16): FCRL1, GNLY, HAVCR2, HLA-DQA2, HS3ST2, IL11RA, LILRA4, LTA, MMP7, MX1, NETO2, PADI4, PDCD1LG2, SLAMF1, TIGIT, TNFSF15
Column: 12920_2022_1194_MOESM3_ESM.xls-Sheet1-Unnamed_7
Caption: analysis (ssGSEA) was conducted by "gsva" R software package to calculate the activity of 1**3**  Additional file 3: Table S2. The annotated gene set file used in ssGSEA

Genes (16): ADAT2, CCL11, CSF2, FCRL3, GZMB, HLA-DQA1, ICAM1, KLRD1, LAG3, LGMN, MX2, PHEX, SELL, TIGIT, TNFRSF18, TNFSF18
Column: 12920_2022_1194_MOESM3_ESM.xls-Sheet1-Unnamed_8
Caption: analysis (ssGSEA) was conducted by "gsva" R software package to calculate the activity of 1**3**  Additional file 3: Table S2. The annotated gene set file used in ssGSEA

Genes (15): CD70, CHST2, HLA-A, HVCN1, IFNG, IL4I1, IRF4, LAIR1, MMP9, MX2, PLD4, RSAD2, TNFRSF25, TNFSF4, TRANK1
Column: 12920_2022_1194_MOESM3_ESM.xls-Sheet1-Unnamed_9
Caption: analysis (ssGSEA) was conducted by "gsva" R software package to calculate the activity of 1**3**  Additional file 3: Table S2. The annotated gene set file used in ssGSEA

Genes (14): CTLA4, CXCL9, HLA-DMA, IL12A, IL33, PRKCQ, PTCRA, RALGPS2, TIGIT, TM4SF19, TNFRSF4, TNFSF10, TNFSF8, TNFSF9
Column: 12920_2022_1194_MOESM3_ESM.xls-Sheet1-Unnamed_10
Caption: analysis (ssGSEA) was conducted by "gsva" R software package to calculate the activity of 1**3**  Additional file 3: Table S2. The annotated gene set file used in ssGSEA

Genes (9): ANXA1, CXCL12, FCRL5, HLA-DOB, ICOSLG, IL12B, NFE2L3, TNFRSF8, TNFSF9
Column: 12920_2022_1194_MOESM3_ESM.xls-Sheet1-Unnamed_11
Caption: analysis (ssGSEA) was conducted by "gsva" R software package to calculate the activity of 1**3**  Additional file 3: Table S2. The annotated gene set file used in ssGSEA

Genes (8): CXCL10, HLA-DRB1, IRF1, KIR3DL1, LIMA1, SIRPG, TLR2, TNFRSF9
Column: 12920_2022_1194_MOESM3_ESM.xls-Sheet1-Unnamed_12
Caption: analysis (ssGSEA) was conducted by "gsva" R software package to calculate the activity of 1**3**  Additional file 3: Table S2. The annotated gene set file used in ssGSEA

Genes (8): BMPER, CD86, HFE, IL1R2, LPXN, PLA2G2D, PRF1, TNFSF14
Column: 12920_2022_1194_MOESM3_ESM.xls-Sheet1-Unnamed_13
Caption: analysis (ssGSEA) was conducted by "gsva" R software package to calculate the activity of 1**3**  Additional file 3: Table S2. The annotated gene set file used in ssGSEA

Genes (7): BMP8A, HLA-B, ICOS, IL2RG, ITGA2, PDCD1, STAT1
Column: 12920_2022_1194_MOESM3_ESM.xls-Sheet1-Unnamed_14
Caption: analysis (ssGSEA) was conducted by "gsva" R software package to calculate the activity of 1**3**  Additional file 3: Table S2. The annotated gene set file used in ssGSEA

Genes (7): CCL5, CXCL11, HLA-DRB5, HSDL2, LAIR1, MX1, TBX21
Column: 12920_2022_1194_MOESM3_ESM.xls-Sheet1-Unnamed_15
Caption: analysis (ssGSEA) was conducted by "gsva" R software package to calculate the activity of 1**3**  Additional file 3: Table S2. The annotated gene set file used in ssGSEA

Genes (6): HLA-DOA, HMOX1, HTATIP2, IL21R, LCK, TNFRSF8
Column: 12920_2022_1194_MOESM3_ESM.xls-Sheet1-Unnamed_16
Caption: analysis (ssGSEA) was conducted by "gsva" R software package to calculate the activity of 1**3**  Additional file 3: Table S2. The annotated gene set file used in ssGSEA

Genes (6): CD276, FKBP1A, HLA-DPB1, IL17B, TNFSF15, TRAF3IP3
Column: 12920_2022_1194_MOESM3_ESM.xls-Sheet1-Unnamed_17
Caption: analysis (ssGSEA) was conducted by "gsva" R software package to calculate the activity of 1**3**  Additional file 3: Table S2. The annotated gene set file used in ssGSEA

Genes (6): CD86, HLA-DRA, TIGIT, TIRAP, TNFRSF14, TNFRSF9
Column: 12920_2022_1194_MOESM3_ESM.xls-Sheet1-Unnamed_18
Caption: analysis (ssGSEA) was conducted by "gsva" R software package to calculate the activity of 1**3**  Additional file 3: Table S2. The annotated gene set file used in ssGSEA

Genes (5): CCR8, IDO2, IL33, ILF2, MAL
Column: 12920_2022_1194_MOESM3_ESM.xls-Sheet1-Unnamed_19
Caption: analysis (ssGSEA) was conducted by "gsva" R software package to calculate the activity of 1**3**  Additional file 3: Table S2. The annotated gene set file used in ssGSEA

Genes (5): CD276, CX3CR1, LILRB1, LTA, PTGES
Column: 12920_2022_1194_MOESM3_ESM.xls-Sheet1-Unnamed_20
Caption: analysis (ssGSEA) was conducted by "gsva" R software package to calculate the activity of 1**3**  Additional file 3: Table S2. The annotated gene set file used in ssGSEA

Genes (6): CCR8, CD40, DOK2, HLA-F, SLC35F2, TNFRSF12A
Column: 12920_2022_1194_MOESM3_ESM.xls-Sheet1-Unnamed_21
Caption: analysis (ssGSEA) was conducted by "gsva" R software package to calculate the activity of 1**3**  Additional file 3: Table S2. The annotated gene set file used in ssGSEA

Genes (6): CD6, HLA-G, IL21R, SCARB1, TNFRSF4, TNFSF12
Column: 12920_2022_1194_MOESM3_ESM.xls-Sheet1-Unnamed_22
Caption: analysis (ssGSEA) was conducted by "gsva" R software package to calculate the activity of 1**3**  Additional file 3: Table S2. The annotated gene set file used in ssGSEA

Genes (6): AHCYL1, CD14, CSF3, HLA-DMB, PAG1, TNFSF14
Column: 12920_2022_1194_MOESM3_ESM.xls-Sheet1-Unnamed_23
Caption: analysis (ssGSEA) was conducted by "gsva" R software package to calculate the activity of 1**3**  Additional file 3: Table S2. The annotated gene set file used in ssGSEA

Genes (6): BLNK, HHLA2, HLA-DPA1, LAX1, SOCS2, TNFSF4
Column: 12920_2022_1194_MOESM3_ESM.xls-Sheet1-Unnamed_24
Caption: analysis (ssGSEA) was conducted by "gsva" R software package to calculate the activity of 1**3**  Additional file 3: Table S2. The annotated gene set file used in ssGSEA

Genes (5): BMP3, CD244, ETV7, IFIT3, PLEK
Column: 12920_2022_1194_MOESM3_ESM.xls-Sheet1-Unnamed_25
Caption: analysis (ssGSEA) was conducted by "gsva" R software package to calculate the activity of 1**3**  Additional file 3: Table S2. The annotated gene set file used in ssGSEA

Genes (5): BCL2L1, CD274, CX3CL1, PIK3CD, RETNLB
Column: 12920_2022_1194_MOESM3_ESM.xls-Sheet1-Unnamed_26
Caption: analysis (ssGSEA) was conducted by "gsva" R software package to calculate the activity of 1**3**  Additional file 3: Table S2. The annotated gene set file used in ssGSEA

Genes (5): BMP5, HAVCR2, IFIT2, RRAGB, SLAMF1
Column: 12920_2022_1194_MOESM3_ESM.xls-Sheet1-Unnamed_27
Caption: analysis (ssGSEA) was conducted by "gsva" R software package to calculate the activity of 1**3**  Additional file 3: Table S2. The annotated gene set file used in ssGSEA

Genes (5): ACSL4, CD27, CXCR2, ISG15, XCL1
Column: 12920_2022_1194_MOESM3_ESM.xls-Sheet1-Unnamed_28
Caption: analysis (ssGSEA) was conducted by "gsva" R software package to calculate the activity of 1**3**  Additional file 3: Table S2. The annotated gene set file used in ssGSEA

Genes (5): BTLA, CHRNA6, GPR171, OAS2, TNFRSF10D
Column: 12920_2022_1194_MOESM3_ESM.xls-Sheet1-Unnamed_29
Caption: analysis (ssGSEA) was conducted by "gsva" R software package to calculate the activity of 1**3**  Additional file 3: Table S2. The annotated gene set file used in ssGSEA

Genes (5): BATF, BMP2, LGALS9, REL, XCL2
Column: 12920_2022_1194_MOESM3_ESM.xls-Sheet1-Unnamed_30
Caption: analysis (ssGSEA) was conducted by "gsva" R software package to calculate the activity of 1**3**  Additional file 3: Table S2. The annotated gene set file used in ssGSEA

Genes (5): CXCL14, LAX1, OAS3, TBX21, TMIGD2
Column: 12920_2022_1194_MOESM3_ESM.xls-Sheet1-Unnamed_31
Caption: analysis (ssGSEA) was conducted by "gsva" R software package to calculate the activity of 1**3**  Additional file 3: Table S2. The annotated gene set file used in ssGSEA

Genes (5): ADPRH, CCL28, CD2, CD28, CD44
Column: 12920_2022_1194_MOESM3_ESM.xls-Sheet1-Unnamed_32
Caption: analysis (ssGSEA) was conducted by "gsva" R software package to calculate the activity of 1**3**  Additional file 3: Table S2. The annotated gene set file used in ssGSEA

Genes (5): CD48, CD53, CXCL3, PPARG, TNFRSF4
Column: 12920_2022_1194_MOESM3_ESM.xls-Sheet1-Unnamed_33
Caption: analysis (ssGSEA) was conducted by "gsva" R software package to calculate the activity of 1**3**  Additional file 3: Table S2. The annotated gene set file used in ssGSEA

Genes (5): ANKRD10, BMP6, BST2, KLHL6, TNFRSF25
Column: 12920_2022_1194_MOESM3_ESM.xls-Sheet1-Unnamed_34
Caption: analysis (ssGSEA) was conducted by "gsva" R software package to calculate the activity of 1**3**  Additional file 3: Table S2. The annotated gene set file used in ssGSEA

Genes (5): CCL21, CD274, CD40LG, OAS1, SLAMF6
Column: 12920_2022_1194_MOESM3_ESM.xls-Sheet1-Unnamed_35
Caption: analysis (ssGSEA) was conducted by "gsva" R software package to calculate the activity of 1**3**  Additional file 3: Table S2. The annotated gene set file used in ssGSEA

Genes (5): ADORA2A, CASP1, CD40, CXCL9, NOX1
Column: 12920_2022_1194_MOESM3_ESM.xls-Sheet1-Unnamed_36
Caption: analysis (ssGSEA) was conducted by "gsva" R software package to calculate the activity of 1**3**  Additional file 3: Table S2. The annotated gene set file used in ssGSEA

Genes (5): CCL23, LY75, PLA2G2A, SIT1, VTCN1
Column: 12920_2022_1194_MOESM3_ESM.xls-Sheet1-Unnamed_37
Caption: analysis (ssGSEA) was conducted by "gsva" R software package to calculate the activity of 1**3**  Additional file 3: Table S2. The annotated gene set file used in ssGSEA

Genes (5): CD160, IFIT1, IL6, NPTN, TNFRSF4
Column: 12920_2022_1194_MOESM3_ESM.xls-Sheet1-Unnamed_38
Caption: analysis (ssGSEA) was conducted by "gsva" R software package to calculate the activity of 1**3**  Additional file 3: Table S2. The annotated gene set file used in ssGSEA

Genes (5): CD44, CD79A, IFITM3, SSTR3, TNFRSF18
Column: 12920_2022_1194_MOESM3_ESM.xls-Sheet1-Unnamed_39
Caption: analysis (ssGSEA) was conducted by "gsva" R software package to calculate the activity of 1**3**  Additional file 3: Table S2. The annotated gene set file used in ssGSEA

Genes (5): CD247, GRSF1, IL17RD, IL1RN, TNFSF18
Column: 12920_2022_1194_MOESM3_ESM.xls-Sheet1-Unnamed_40
Caption: analysis (ssGSEA) was conducted by "gsva" R software package to calculate the activity of 1**3**  Additional file 3: Table S2. The annotated gene set file used in ssGSEA

Genes (17): ABCC1, ABCG2, ACACA, ACSF2, ACSL3, ACSL4, AIFM2, AKR1C1, AKR1C2, AKR1C3, ALOX12, ALOX15, ALOX5, ATG5, ATG7, ATP5MC3, ZEB1
Column: 12920_2022_1194_MOESM2_ESM.xls-Supplementary_Table1-Table_S1_Ferroptosis_and_iron_metabolism-related_genes
Caption: Genes related to ferroptosis were obtained in the iron death pathway (map04**2**)  Additional file 2: Table S1. Ferroptosis and iron metabolism-related genes

Genes (17): CARS1, CBS, CD44, CHAC1, CISD1, CP, CRYAB, CS, CUL1, CYBRD1, DPP4, EMC2, FADS2, FANCD2, FBXL5, FDFT1, ZEB1
Column: 12920_2022_1194_MOESM2_ESM.xls-Supplementary_Table1-Unnamed_1
Caption: Genes related to ferroptosis were obtained in the iron death pathway (map04**2**)  Additional file 2: Table S1. Ferroptosis and iron metabolism-related genes

Genes (17): CYBB, MT1G, NCOA4, NEDD8, NFE2L2, NFS1, NOX1, NQO1, PCBP1, PCBP2, PEBP1, PGD, PHKG2, PRNP, PTGS2, RPL8, SAT1
Column: 12920_2022_1194_MOESM2_ESM.xls-Supplementary_Table1-Unnamed_4
Caption: Genes related to ferroptosis were obtained in the iron death pathway (map04**2**)  Additional file 2: Table S1. Ferroptosis and iron metabolism-related genes

Genes (16): SKP1, SLC11A2, SLC1A5, SLC39A14, SLC39A8, SLC3A2, SLC40A1, SLC46A1, SLC7A11, SQLE, STEAP3, TF, TFRC, TP53, VDAC2, VDAC3
Column: 12920_2022_1194_MOESM2_ESM.xls-Supplementary_Table1-Unnamed_5
Caption: Genes related to ferroptosis were obtained in the iron death pathway (map04**2**)  Additional file 2: Table S1. Ferroptosis and iron metabolism-related genes

Paper: PMC8886785
